Paper: PMC6940381
Gene lists read by software from the paper's tables and supplementary files (Rummagene). Names were converted to human gene symbols, whatever the organism studied; row order is not kept.

Column: 41597_2019_Article_351.nxml--Gene
Caption: Cell type assignment was performed based on the marker genes reported in previous studies**1**  Cell type assignment based on the marker genes reported in previous studiesSLC13A3SLC34A1GPX3DCXRSLC22A8SLC22A7KRT8KRT18CD24VCAM1LYZCD14GNLYNKG7CD3DCD3EIL7RCD79ACD79BUMODDEFB1CLDN8AQP2ATP6V1G3ATP6V0D2TMEM213
Genes (26): DCXR, IL7R, TMEM213, SLC22A8, CD3E, CD14, NKG7, CD24, DEFB1, KRT8, CD3D, GNLY, AQP2, SLC22A7, LYZ, VCAM1, SLC13A3, CD79A, ATP6V0D2, SLC34A1, UMOD, ATP6V1G3, CLDN8, GPX3, CD79B, KRT18
